Source: Rummagene, which extracts columns of genes from supplementary tables. Genes are given as human symbols even where the study used another organism, and not in the table's order.

Genes (13): CTNNB1, TP53, EGFR, MDM2, BRCA1, HRAS, ERBB2, ATM, KRAS, PTEN, PIK3CA, MYC, CDKN2A
Column: CAM4-11-4389.nxml--Genes
Caption: TMB according to the clinicopathological parameters and core mutation genes. As shown in Table **4**  Relationship between TMB core genes, clinicopathological characteristics, and TMBAgeGenderSmokingStageNEGFRTP53ATMPIK3CACDKN2ACTNNB1

Genes (6): ATM, EGFR, CDKN2A, CTNNB1, PIK3CA, TP53
Column: CAM4-11-4389.nxml--Unnamed_0

Paper: PMC9678101
